Paper: PMC9454167
Source: Rummagene, which extracts columns of genes from supplementary tables. Genes are given as human symbols even where the study used another organism, and not in the table's order.

Column: 12943_2022_Article_1652.nxml--Regulator
Caption: Therefore, inhibitors targeting m6A regulators may be effective new approaches for tumor therapy (Table **3**)  Inhibitors of m6A regulators in cancer treatmentFTO[185][187]IGF2BP1METTL3
Genes (11): ALKBH5 FTO HNRNPA2B1 IGF2BP1 IGF2BP2 METTL14 METTL3 WTAP YTHDC2 YTHDF1 YTHDF2
